Gene lists read by software from the paper's tables and supplementary files (Rummagene). Names were converted to human gene symbols, whatever the organism studied; row order is not kept.

Genes (44): ABCB1 ABCC1 ABCG2 ACHE ADORA1 ADORA2A ADORA3 AKR1B1 ALDH2 ALOX5 ARG1 BCL2L1 CD38 CYP1B1 DRD2 EGFR F10 F2 GLO1 GRK5 IL2 KDR KIT MMP12 MMP2 MMP9 MPO MYLK NOX4 PARP1 PLA2G2A PRKCA PRKCD PRKCE PRKCZ PTGS2 RPS6KA3 SERPINE1 SRC SYK TERT TNF TP53 XDH
Column: Table3.xlsx-Table_S3-Unnamed_1
Caption: Click here for additional data file

Genes (5): EGFR KDR SRC TNF TP53
Column: fphar-13-1051344.nxml--Gene
Caption: energy of the top 5 targets obtained above were all less than -5 kcal/mol (**Table 2**)  The binding free energy of lonicerin docking with core target moleculesSRCEGFRTP53TNFKDR

Genes (96): ABCB1 ABCC1 ABCG2 ACHE ADORA1 ADORA2A ADORA3 ADRA2A ADRA2C AKR1B1 AKR1B10 ALDH2 ALOX5 APP ARG1 AURKB AVPR2 BCL2L1 CA1 CA12 CA13 CA2 CA4 CA7 CA9 CD38 CYP19A1 CYP1B1 DAPK1 DRD2 DRD4 EGFR F10 F2 FLT3 GLO1 GPR35 GRK1 GRK2 GRK3 GRK4 GRK5 GRK7 GSK3B HSD17B2 IGF1R IL2 INSR KCNA3 KDM4E KDM5A KDR KIT MAOA MAPT MMP12 MMP2 MMP9 MPO MYLK NMUR2 NOX4 NQO2 OPRD1 PARP1 PIK3R1 PIM1 PLA2G2A PLG PRKACA PRKCA PRKCB PRKCD PRKCE PRKCG PRKCH PRKCZ PTGS2 PTK2 PTPRS PYGL RPS6KA3 SERPINE1 SIGMAR1 SLC29A1 SQLE SRC SYK TERT TNF TNKS TNKS2 TOP2A TP53 TTR XDH
Column: Table2.xlsx-Table_S2-Unnamed_1
Caption: Click here for additional data file

Genes (1620): A2M ABCA1 ABCA3 ABCB1 ABCC1 ABCG2 ABL1 ACE ACE2 ACHE ACKR1 ACO2 ACP1 ACTA1 ACTA2 ACTC1 ACTG1 ACTN1 ACVR1 ACVR1B ACVRL1 ADA ADAM12 ADAM17 ADAM33 ADAM8 ADAMTS1 ADAMTSL1 ADCY1 ADCY10 ADCY2 ADCY9 ADCYAP1 ADCYAP1R1 ADD1 ADGRB2 ADH5 ADIPOQ ADM ADNP ADORA1 ADORA2A ADORA2B ADORA3 ADRA1A ADRB1 ADRB2 ADRB3 AFF4 AGER AGMAT AGTR1 AHR AICDA AIMP1 AKR1B1 AKR1C1 AKR1C2 AKR1C3 AKR1C4 AKT1 ALB ALDH2 ALG9 ALK ALMS1 ALOX12 ALOX15 ALOX5 ALOX5AP ALPP AMBP AMFR ANAPC1 ANGPT1 ANGPT2 ANK1 ANK2 ANK3 ANO1 ANPEP ANXA1 ANXA2 ANXA5 AOC1 AP5B1 AP5S1 APC APEX1 APOA1 APOE AQP4 AQP5 AR ARCN1 AREG ARG1 ARG2 ARHGAP27 ARL6 ARNT ARRB2 ARSB ARSL ARVCF ATF3 ATF6 ATG2A ATG5 ATG7 ATM ATP12A ATP1A1 ATP2A2 ATP2A3 ATP8A1 ATPAF1 AVPR1B AXL B3GAT1 BAK1 BANF1 BANP BAX BBS1 BBS12 BCHE BCL11B BCL2 BCL2A1 BCL2L1 BCL6 BDKRB1 BDKRB2 BDNF BECN1 BGLAP BIRC3 BIRC5 BLTP1 BMI1 BMP2 BMP4 BMP6 BMP7 BMPR1A BMPR1B BMPR2 BPI BPIFA1 BRAF BRCA2 BRD2 BRD4 BRMS1 BRS3 BSG BTK BTNL2 BUD23 C11orf68 C19orf44 C1orf35 C3 C3AR1 C4B C5 C5AR1 C6orf118 CA10 CALB2 CALCA CALR CAMP CANX CAPSL CARD10 CARD11 CARF CARMIL2 CASP1 CASP10 CASP3 CASP8 CASP9 CASR CAT CAV1 CBL CCDC28B CCDC85B CCHCR1 CCK CCL1 CCL11 CCL13 CCL15 CCL17 CCL18 CCL19 CCL2 CCL20 CCL21 CCL22 CCL24 CCL25 CCL26 CCL27 CCL3 CCL4 CCL5 CCL7 CCL8 CCN2 CCN4 CCNB1 CCND1 CCR1 CCR10 CCR2 CCR3 CCR4 CCR5 CCR6 CCR7 CCR8 CCR9 CCS CD14 CD160 CD163 CD1A CD1D CD247 CD248 CD27 CD274 CD276 CD28 CD34 CD36 CD38 CD4 CD40 CD40LG CD44 CD46 CD48 CD58 CD59 CD63 CD69 CD79A CD80 CD83 CD86 CD8A CD9 CDC42 CDH1 CDH13 CDH26 CDHR3 CDK2 CDK4 CDKN1A CDKN1B CDKN1C CDKN2A CDON CDSN CEACAM3 CEACAM5 CEACAM6 CEBPA CEBPB CENPB CENPT CEP89 CFAP126 CFH CFL1 CFLAR CFTR CHAT CHD7 CHEK1 CHERP CHGA CHI3L1 CHIA CHIT1 CHML CHRM1 CHRM2 CHRM3 CHRM4 CHRNA3 CHRNA5 CHRNA7 CHUK CIAO3 CIITA CIZ1 CKB CLC CLCA1 CLCN3 CLDN1 CLDN7 CLEC12A CLEC16A CLEC7A CLIC1 CLIC6 CLU CMA1 CNR1 COL16A1 COL1A1 COL1A2 COL26A1 COL2A1 COLGALT1 COMT COPA COPS8 COX4I2 COX5A CP CPA3 CPQ CR1 CREB1 CREB5 CREBBP CRH CRHR1 CRIPTO CRKL CRLF2 CRP CSF1 CSF2 CSF2RB CSF3 CSF3R CSGALNACT2 CSN1S1 CSN3 CST3 CST6 CSTA CTCF CTLA4 CTNNA1 CTNNA3 CTNNAL1 CTNNB1 CTNND2 CTR9 CTRL CTSB CTSE CTSF CTSG CTSK CTSS CTSW CTTN CX3CL1 CX3CR1 CXCL1 CXCL10 CXCL11 CXCL12 CXCL16 CXCL17 CXCL2 CXCL5 CXCL6 CXCL8 CXCL9 CXCR1 CXCR2 CXCR3 CXCR4 CXCR5 CYBA CYBB CYCS CYFIP2 CYP1A1 CYP1A2 CYP1B1 CYP24A1 CYP27B1 CYP2A6 CYP2B6 CYP2C19 CYP2C8 CYP2C9 CYP2D6 CYP2E1 CYP2J2 CYP3A4 CYP3A43 CYP3A5 CYP3A7 CYP4F3 CYSLTR1 CYSLTR2 CYYR1 DAP3 DBF4B DCN DCTN4 DDIT3 DDR1 DDX1 DDX41 DEFA1 DEFB1 DEFB103A DEFB103B DEFB4A DEFB4B DENND1B DERL1 DES DISP1 DKK1 DLC1 DLL1 DNAAF19 DNAH11 DNAH5 DNAH9 DNASE1 DNASE1L3 DOCK8 DOK1 DPF2 DPM1 DPP10 DPP4 DRAP1 DRD2 DSC1 DSG1 DUOX1 DUS2 DUSP1 DUSP10 DYNC2H1 DYNLT1 E2F1 ECE1 EDC4 EDN1 EDN2 EDN3 EDNRA EDNRB EEF1D EFEMP2 EFTUD2 EGF EGFR EGR1 EHBP1L1 EHF EHMT1 EIF1AD EIF2AK2 EIF4E ELAC2 ELANE ELF3 ELF5 ELN ELOVL4 ELP1 ENO1 ENO2 ENPP3 EP300 EPAS1 EPCAM EPHX1 EPHX2 EPO EPRS1 EPX ERBB2 ERBB3 ERBB4 ERCC1 ERCC2 ESM1 ESR1 ETS1 ETS2 EZR F10 F2 F2R F2RL1 F2RL2 F2RL3 F3 F5 F8 FABP5 FADS2 FAIM2 FAM117A FAM167A FAM81B FANK1 FAS FASLG FAU FBLN1 FCAR FCER1A FCER1G FCER2 FCGR1A FCGR2A FCGR2B FCGR3A FCGR3B FCHSD1 FCRL6 FGF10 FGF14 FGF2 FGF7 FGF8 FGFBP2 FGFR1 FGFR2 FIBP FKBP5 FLG FLG2 FLT1 FMNL1 FN1 FNIP1 FOS FOSL1 FOXA2 FOXA3 FOXH1 FOXJ1 FOXO1 FOXO3 FOXP3 FPR1 FPR2 FPR3 FRMD8 FSIP1 FST FTL FTO FURIN FUT2 FUT3 FYN G6PD GAB1 GABBR1 GAL GAS1 GAST GATA3 GATA4 GC GCLC GCLM GFRA2 GGT1 GHITM GHRH GHRL GIPR GJA1 GJC1 GLA GLCCI1 GLI2 GLO1 GLP1R GMPPA GNAI1 GNAS GNB2 GNRH1 GP1BA GP1BB GP9 GPR12 GPT GPX1 GPX3 GRAMD2B GRHL2 GRIN1 GRIN2A GRIN2B GRIN2C GRIN2D GRIN3A GRIN3B GRK5 GRN GRP GSDMA GSDMB GSR GSTA1 GSTA2 GSTM1 GSTM3 GSTO1 GSTO2 GSTP1 GSTT1 GUSB GZMB H2AC18 H2AC25 H2AX H3-4 HAS1 HAVCR1 HAVCR2 HBEGF HBG2 HCRTR1 HDAC1 HDAC2 HDAC4 HDAC5 HDAC9 HDC HERC5 HGF HHIP HIF1A HIRA HLA-A HLA-B HLA-C HLA-DOA HLA-DPA1 HLA-DPB1 HLA-DQA1 HLA-DQA2 HLA-DQB1 HLA-DRA HLA-DRB1 HLA-E HLA-G HMGA2 HMGB1 HMGCR HMOX1 HNMT HNRNPA2B1 HOATZ HOXA5 HOXB3 HP HPGDS HRH1 HRH2 HRH3 HRH4 HRNR HSD11B1 HSD11B2 HSP90AA1 HSP90AB1 HSPA1A HSPA1B HSPA4 HSPA5 HSPA8 HSPA9 HSPB1 HSPD1 HSPG2 HSPH1 HTR2A HTR3A HTR4 HYAL1 ICAM1 ICAM2 ICAM3 ICOS ICOSLG IDO1 IDS IFI27 IFIH1 IFNA1 IFNA2 IFNAR1 IFNB1 IFNG IFNGR1 IFNGR2 IFNL1 IFRD1 IFT172 IFT56 IGF1 IGF2 IGFBP3 IK IKBKB IKBKE IKZF4 IL10 IL10RA IL11 IL12A IL12B IL12RB1 IL12RB2 IL13 IL13RA1 IL13RA2 IL15 IL15RA IL16 IL17A IL17D IL17F IL17RA IL17RB IL18 IL18R1 IL19 IL1A IL1B IL1R1 IL1R2 IL1RN IL2 IL20 IL22 IL23A IL24 IL25 IL27 IL2RA IL2RB IL3 IL31 IL31RA IL32 IL33 IL33R IL37 IL4 IL4R IL5 IL5RA IL6 IL6R IL6ST IL7 IL7R IL9 IL9R ILF2 INHA INHBA INS INSIG2 IPO13 IPO8 IQCH IQGAP1 IRAK1 IRAK3 IRF1 IRF2 IRF3 IRF4 IRF7 ISG15 ITGA2 ITGA2B ITGA3 ITGA4 ITGA5 ITGAE ITGAL ITGAM ITGAV ITGAX ITGB1 ITGB2 ITGB3 ITGB4 ITGB6 ITGB7 ITGB8 ITK ITPR1 ITPR2 ITPR3 IVL JAG1 JAK1 JAK2 JMJD1C JUN JUND JUP KAT5 KCNJ11 KCNK7 KCNMA1 KCNMB1 KCNN1 KCNN4 KDM4B KDR KIF3A KIF7 KIR2DL4 KIT KITLG KLC2 KLF2 KLF6 KLHDC4 KLK11 KLK5 KLK7 KNG1 KPNB1 KRT10 KRT13 KRT14 KRT18 KRT19 KRT7 LACTB LALBA LAMA1 LAMC2 LBP LBR LCK LCN2 LELP1 LEP LEPR LGALS1 LGALS13 LGALS3 LGALS7 LGALS8 LGALS9 LIF LIFR LIG4 LMNA LMX1B LOC124902694 LORICRIN LOX LPO LPP LRBA LRG1 LRRC46 LST1 LTA LTA4H LTB LTB4R LTB4R2 LTBP1 LTBR LTC4S LTF LY86 LY96 LYN LZTFL1 MAF MAML3 MAP2K1 MAP2K4 MAP3K1 MAP3K11 MAP3K14 MAP3K5 MAP3K7 MAP4K1 MAPK1 MAPK10 MAPK14 MAPK3 MAPK8 MAVS MB MBL2 MBP MCAM MCL1 MDM2 MED26 MEN1 MET MFAP4 MGAM MGP MGST1 MGST2 MIA3 MICA MIF MKI67 MKKS MME MMP1 MMP12 MMP13 MMP14 MMP19 MMP2 MMP28 MMP3 MMP7 MMP8 MMP9 MMRN1 MPO MR1 MRC1 MRGPRX2 MRPL11 MS4A1 MS4A2 MS4A3 MSH5 MSLN MSRA MT-CO2 MT2A MTHFR MTOR MUC1 MUC15 MUC16 MUC2 MUC21 MUC22 MUC4 MUC5AC MUC5B MUC6 MUC7 MUCL3 MUS81 MX1 MYB MYC MYD88 MYDGF MYH11 MYL6 MYLK MYO18A MYRF NAALADL1 NACA NAT1 NAT2 NCKAP1L NCOA2 NEIL1 NEK9 NEU1 NFATC1 NFATC2 NFATC3 NFE2L2 NFIA NFIL3 NFKB1 NFKB2 NFKBIA NFKBIB NGF NGFR NHERF1 NKX2-1 NLRC5 NLRP3 NMUR1 NOD1 NOD2 NODAL NOS1 NOS2 NOS3 NOTCH1 NOTCH4 NOX4 NPAS4 NPPA NPPB NPS NPSR1 NPTN NPY NQO1 NR0B2 NR1H2 NR1I2 NR3C1 NR3C2 NRF1 NRG1 NRP2 NSD1 NSUN2 NT5E NTF3 NTF4 NTRK1 NTRK2 NTRK3 NTS NUFIP1 ODAD2 ODAD3 ODC1 OPN3 OPRK1 OPRM1 ORAI1 ORMDL2 ORMDL3 OSM OTULINL OXA1L OXTR P2RX7 P2RY12 P2RY2 P2RY6 P4HA2 PABPN1 PACRG PAF1 PAFAH1B1 PARP1 PBX2 PCDH1 PCDH12 PCNA PCNX3 PDCD1 PDCD1LG2 PDCD4 PDE2A PDE3A PDE3B PDE4A PDE4B PDE4C PDE4D PDE5A PDGFA PDGFB PDGFRA PDGFRB PDPK1 PECAM1 PEDS1 PEF1 PEPD PEX14 PEX5 PF4 PGF PGM3 PHB1 PHF11 PI3 PIGR PIK3CA PIK3CD PIK3CG PIN1 PKDCC PLA2G10 PLA2G2A PLA2G4A PLA2G6 PLA2G7 PLA2R1 PLAG1 PLAT PLAU PLAUR PLCB1 PLCB3 PLCB4 PLCG2 PLD1 PLD2 PLEKHM1 PMEL PNMT POFUT4 POLA2 POLR1H POMC PON1 PON2 POSTN POU2F1 POU5F1B PPARA PPARG PPARGC1A PPBP PPIA PPIG PPL PPP1R12A PPP2R1B PRDM1 PRDX1 PRDX5 PRDX6 PRG2 PRKAA2 PRKCA PRKCD PRKCE PRKCZ PRKDC PRKG1 PRL PRLR PRMT1 PRMT7 PRNP PROC PROS1 PRSS8 PRTN3 PSIP1 PSMB5 PSMB8 PSMB9 PSMD3 PSMD8 PTAFR PTCH1 PTEN PTGDR PTGDR2 PTGDS PTGER1 PTGER2 PTGER3 PTGER4 PTGES PTGES3 PTGFR PTGIR PTGS1 PTGS2 PTHLH PTPA PTPN1 PTPN11 PTPN3 PTPN6 PTPRC PTPRD PTPRK PTTG1IP PTX3 PYHIN1 PYY RAB1B RAB8A RAC1 RAC2 RACK1 RAD50 RAD51B RAF1 RAMP1 RANBP10 RAPGEF3 RAPGEF6 RARA RARB RASGEF1A RASGRP4 RB1 RBM14 RBM4 RBM4B RBP4 RCE1 RELA RET RETN RETNLB RFX5 RGS2 RGS4 RHOA RIC1 RIGI RIN1 RIOX2 RIPK2 RLN1 RNASE2 RNASE3 RNASEH2C RNF168 RNF187 ROBO1 ROM1 RORA RORC RPGR RPL18A RPS27A RPS6KA1 RPS6KA3 RPS6KA5 RREB1 RRP1B RTEL1 RTP2 RUNX2 RUNX3 RUVBL2 RXRB RYR1 S100A10 S100A12 S100A7 S100A8 S100A9 S100B S1PR3 SART1 SAXO1 SCD SCG2 SCG5 SCGB1A1 SCGB3A2 SCN4A SCNN1A SCNN1B SCNN1G SCRN2 SCUBE3 SCYL1 SDHD SEC14L3 SEC24C SEC61A1 SELE SELL SELP SELPLG SEMA3A SEMA3E SERPINA1 SERPINA3 SERPINA6 SERPINA7 SERPINB1 SERPINB10 SERPINB2 SERPINB3 SERPINB4 SERPINB5 SERPINB7 SERPINE1 SERPINE2 SF3B2 SFRP1 SFRP2 SFTPA1 SFTPA2 SFTPB SFTPC SFTPD SHC1 SHH SIGIRR SIGLEC8 SIK3 SIN3B SIPA1 SIRT1 SIX3 SLAMF8 SLC12A2 SLC12A4 SLC15A2 SLC18A2 SLC22A1 SLC22A2 SLC22A3 SLC22A4 SLC22A5 SLC24A2 SLC25A39 SLC25A46 SLC26A2 SLC26A4 SLC26A6 SLC26A9 SLC27A4 SLC2A1 SLC2A10 SLC35C1 SLC44A1 SLC6A14 SLC6A2 SLC6A3 SLC6A4 SLC7A1 SLC7A2 SLC7A5 SLPI SLURP1 SMAD2 SMAD3 SMAD4 SMAD6 SMAD7 SMARCA4 SMARCE1 SMCHD1 SMOC2 SMPD1 SNAI1 SNRNP40 SNTB2 SNW1 SNX32 SOCS1 SOCS3 SOCS5 SOD1 SOD2 SOD3 SOX18 SOX2 SOX9 SP1 SP2 SP6 SPARC SPATA32 SPATS2L SPDEF SPEF2 SPINK5 SPINT2 SPMIP6 SPOCD1 SPON2 SPOUT1 SPP1 SPRR1B SPTBN2 SPTSSA SQSTM1 SRC SRF SRSF3 SST SSTR5 ST6GAL1 STAT1 STAT2 STAT3 STAT4 STAT5A STAT5B STAT6 STIM1 STIP1 STK11 STK33 STOML2 STUB1 STX1A STXBP1 SUFU SULT1A1 SULT1A3 SUOX SYK SYP SYVN1 TAC1 TAC3 TACR1 TACR2 TACR3 TAF7 TAGLN TAGLN2 TALDO1 TAOK3 TAP1 TAP2 TAPBP TAS2R1 TAT TAX1BP1 TBCK TBX1 TBX21 TBX4 TBXA2R TCF21 TEK TERT TET1 TF TFAM TFAP2A TFCP2L1 TFF2 TFRC TGFA TGFB1 TGFB2 TGFB3 TGFBR1 TGFBR2 TGFBR3 TGIF1 TGM1 TGM2 TGM3 THBD THBS2 THY1 TIMP1 TIMP3 TINAGL1 TINCR TIPE2 TJP1 TKT TLR1 TLR10 TLR2 TLR3 TLR4 TLR5 TLR6 TLR7 TLR9 TM9SF2 TMEM232 TMEM68 TMEM79 TMPO TMPRSS11D TMPRSS2 TMSB4X TMUB2 TNC TNF TNFAIP3 TNFRSF10A TNFRSF10B TNFRSF12A TNFRSF13B TNFRSF1A TNFRSF1B TNFRSF4 TNFRSF8 TNFRSF9 TNFSF10 TNFSF12 TNFSF13B TNFSF14 TNFSF4 TOR1A TP53 TP63 TPD52 TPMT TPO TPR TPSAB1 TPSB2 TPSG1 TPT1 TRA TRAF6 TRAIP TRB TREM1 TRIM27 TRIO TRPA1 TRPC1 TRPC3 TRPC4 TRPC6 TRPM8 TRPV1 TRPV4 TSBP1 TSC1 TSC2 TSC22D3 TSGA10IP TSLP TSPO TSSK3 TTC38 TUG1 TULP3 TULP4 TXK TXN TXN2 TXNIP TYMS U2AF1 UBC UBE2Z UBE3C UCN UCP2 UFD1 UGT1A6 UGT1A8 UGT1A9 UGT2B15 UGT2B7 UNC119 UNC45A USP7 UTS2 VCAM1 VCAN VDAC1 VDR VEGFA VIM VIP VPS51 VTN WAC WDR19 WDR46 WIPF2 WNT5A WNT7B WT1 XDH XIAP XRCC1 XRCC3 YAP1 YIF1A YY1 ZBTB8A ZCCHC10 ZCCHC14 ZDHHC1 ZDHHC12 ZEB1 ZFP36L1 ZFP42 ZFPL1 ZIC2 ZKSCAN3 ZKSCAN4 ZKSCAN8 ZMPSTE24 ZNF165 ZNF217 ZNF311 ZNF331 ZNF365 ZNF577 ZNF699 ZNRD2 ZSCAN12 ZSCAN16 ZSCAN23 ZSCAN9
Column: Table1.xlsx-Table_S1-Unnamed_1
Caption: Click here for additional data file

Paper: PMC9817108
